Paper: PMC7027371
Source: Rummagene, which extracts columns of genes from supplementary tables. Genes are given as human symbols even where the study used another organism, and not in the table's order.

Column: medscimonit-26-e919953.nxml--Gene
Caption: by using MCODE (degree >10). These genes were the hub-genes we would focus on (**Table 3**)  Hub-gene informationTOP2AECT2RRM2ANLNNEK2ASPMBUB1BCDK1DTLPRC1
Genes (10): PRC1, ANLN, BUB1B, NEK2, TOP2A, ECT2, DTL, CDK1, ASPM, RRM2
